Paper: PMC6301004
Source: Rummagene, which extracts columns of genes from supplementary tables. Genes are given as human symbols even where the study used another organism, and not in the table's order.

Column: v1.xml-Table_1-Abbreviation
Genes (6): CARMIL1, GMFB, JMY, WASF1, WHAMM, WIPF1

Column: v1.xml-Table_2-Protein_name
Genes (7): DAAM1, DIAPH1, DIAPH3, FHOD1, FMN1, FMNL1, INF2
